Paper: PMC5966898 (part 2 of 2)
Gene lists read by software from the paper's tables and supplementary files (Rummagene). Names were converted to human gene symbols, whatever the organism studied; row order is not kept.

Column: 13073_2018_545_MOESM2_ESM.xlsx-Pattern_Marker_Genes-Unnamed_5
Genes (343): APBA1, C14orf132, DIO3, CELF5, LIMD2, SP9, PCDH10, FLRT2, OSR1, MAFF, FOS, NT5C2, SHOX2, CACNA1E, ZNF71, ETS2, DDN, SLC24A4, TSPAN2, MEX3A, IGDCC4, ITGA6, RIPK3, CHRNB2, FAM43B, DUSP16, DAB1, FAM53A, NFU1, CFAP58, KCNE3, ARHGDIG, CFLAR, SULT1A1, CCN2, DNAI2, MNMIP1, COL24A1, RAX2, TRPC7, CATSPERT, ADRA1A, CCNL2, PDE4C, PIDD1, RELN, PVALB, LRP10, IRX6, RECK, LRRC2, GPHRB, IGFBP7, DDIT4L, XKR6, ELOVL3, RYR3, GAB1, HELT, HLA-E, ZNF253, RIPOR2, COMP, SLC2A10, MCF2L, FBXO6, GNPDA2, PPP2R2B, MEIOB, KCNJ10, SLCO5A1, SHISA9, ENPEP, ADH5, SYT5, SDCBP2, PPP1R9A, ZBTB16, EDNRA, XKR7, CTNND2, KCNQ3, GABRA2, BDNF, TSPAN10, ZP3, SLC5A5, PXMP4, GALNT9, ABLIM3, CLEC2L, ABCG2, ATP6V1H, ALKAL2, KISS1R, HOPX, ASRGL1, FOXA3, H4C2, TBX6, PCCA, ZNF580, ATF3, CBFA2T3, HLA-DPA1, ATP7B, HAAO, ELMOD3, SLC44A4, MMP2, ESR2, LMX1B, ZNF248, ZNF717, STOX2, SLC46A2, UBE2E3, CRISPLD2, TLL1, RAB3B, RASGRP2, CKB, KLF3, BAIAP3, ADD2, EVC2, NEUROG2, DYDC1, TUBA1A, SHF, EFCAB10, DKKL1, PRIMA1, MAL, TRPC6, KCNJ5, NBEA, MAEA, SLC15A1, WNT1, EPO, CARD11, PTPN5, ECHDC2, PRAME, GATM, SPOCK1, LHX1, HECW2, CFAP74, CYB5A, PROM1, NOXA1, GADD45A, CDT1, TTC21A, ISLR2, ZIC4, MAPK15, GNA14, DACT3, GATA5, NEK10, WNT4, RNF180, ZCCHC2, HEYL, TRIM2, ZNF569, CCDC102B, IGFBPL1, ESR1, NEDD1, DEUP1, SYT2, COL2A1, GPR161, INAVA, MTTP, PHLDB2, ZDHHC21, ZNF483, GALC, NPAS1, FLT4, DGKI, ZNF85, BRSK2, HIVEP2, RASL12, AIG1, ACY3, CARD14, GLB1L3, SLC35D1, CFAP276, SPIRE2, IKZF3, HDAC5, MEST, LDLRAD4, GUCY1B1, DNAH6, ZNF229, TNFRSF11B, RDM1, TRPM2, SPATA17, ELOVL4, KCNIP1, SLC39A8, TMUB1, NKX6-1, KCNH8, PAX1, SREBF1, NPNT, RGMB, TBC1D19, DLX3, UNC5A, SOCS6, ALS2CL, CFTR, MYO5C, CEND1, VAMP5, DPYSL3, FRZB, HLA-B, ADAMTSL2, UCN, ISL2, DOCK10, PJVK, EML2, CNPY1, C2orf72, DNAJC22, GSTA4, EPHA10, BLMH, HAS3, ARPP21, NIPAL1, ZNF141, PRRT2, VCAN, NECTIN2, NTN3, GPR27, ANKRD34B, IDUA, VLDLR, LGI4, PAQR9, UFSP1, TFDP1, SPON1, COL9A3, SLC6A19, ZDHHC11, C10orf90, ATP8A1, SYBU, ADRA2C, RIPPLY3, ECE2, SHC4, DRGX, FAM47E, FAM174B, BACH1, TRIM36, KIF7, NPY1R, NEUROG3, SLIT3, LACTB, RRAD, ZC3HAV1L, MSH6, CLDN23, MYO15A, TRIM46, PHAF1, GNAL, HLA-DPB1, APBB1, KCNMA1, COL15A1, NRXN3, LRP8, TTLL7, SVOPL, KATNB1, CTCFL, THSD1, ANKRD33, TFAP2E, FRYL, GUCY1A1, DMRT2, FOXL2NB, SWT1, ADCYAP1, DUSP26, TOMM6, CCDC185, YOD1, NAT16, HSPB1, ZFP90, AK5, RCSD1, LBR, SLC6A2, ZNF660, COX6B2, CA7, IRF5, ANKRD29, PIGG, ID3, GFRA2, IMMP2L, XRCC2, CD200, CNTN5, LCORL, FAT4, GRSF1, MYC, EPHA8, MIXL1, FGF12, ZNF721, COL25A1, NEURL2, FBXO15, HPD, HAPLN4, PAX2

Column: 13073_2018_545_MOESM2_ESM.xlsx-Pattern_Marker_Genes-Unnamed_6
Genes (303): FLRT2, PRKCB, ALDH1L1, PTCH2, CFAP52, PAX5, TTPA, SNX8, KCNIP2, DEUP1, RTN4RL2, YTHDF2, CATSPERE, DDAH2, ROPN1L, RSPH14, OPRK1, TPM1, CRABP2, BHLHE22, ZNF575, LAP3, CXCR4, CMYA5, P2RY6, OPCML, DAB1, ABHD10, OCLN, POU3F1, NT5C1A, WSCD2, STK32B, SEMA7A, PPP2R2B, SPMIP5, HLF, FAIM, NTSR1, SH2D3C, PPL, SYT15, ADPRH, IHH, PBX4, SAMD11, OXGR1, KCNJ8, SLC47A1, SBNO2, MSI1, TAP1, PDZD2, CHL1, PELI3, TGFB1I1, SORBS3, FOXF1, ANKDD1A, DIXDC1, PRDX2, EYA2, NSUN7, GNAL, LDLRAD4, H3C1, ABHD1, DOCK8, CADM1, WNT2, ACSL6, CCDC88C, IRX4, SERPINB9, ISLR2, NMRK2, FAM181B, GCHFR, NARS2, RAD51C, ATAT1, AMER3, CELSR3, LRRN1, KIAA1217, ZNF793, SPON2, TMEM231, FUCA1, MLNR, EPHX2, GOLGA7B, SYT13, KCNK10, ACHE, SIX3, ZNF385B, ESR1, SEMA3B, CGREF1, DDA1, CCNA1, HTR6, FADS2, EGR3, PRXL2A, TMEM52, UBTF, CRMP1, GPR83, CACNB4, DNAH11, CHRNB4, HDAC5, DCHS2, SNED1, DKKL1, ALX4, CCDC63, ECE1, GSTM3, RASA4B, DAGLA, C1QTNF4, COX6B2, TLR2, ATP1A3, PACSIN1, MFAP2, CCL28, AQP11, DLL3, ANGPTL4, THSD7B, TNFRSF13C, SSPN, FGF11, IGDCC4, ROBO1, NAP1L5, DUS1L, SARM1, EPHX4, TPPP3, SLFN12L, SPDYA, H3C11, DOK1, SMO, THEMIS2, SCNN1B, GABRA2, FSTL5, ZNF681, SLC38A1, TNFRSF10D, EMILIN3, LOXL3, GLUL, NPTX1, KRTCAP3, HAS3, ARL10, RYR1, PRR15, WNT10A, GLI1, AGO1, PURG, SPMAP2L, HOXB9, KHDC1, TMEM221, IGSF3, BHLHE41, ST6GALNAC3, PLA2G7, CELF2, CDC42EP3, HOXC5, PTGER3, HHIPL1, ECH1, NLE1, DPYSL5, GPRIN3, TENT5A, GABRD, PPARG, RAP1GAP, THAP3, TMEM216, SOX18, MYRIP, C12orf42, SLCO5A1, SP8, S100A6, CPEB1, DRC5, RARA, DOC2A, ZMYND12, DYSF, VANGL2, CACNA1B, VWA3B, PLB1, CYB5R2, MPP2, MRAS, EGR2, FUT4, ABHD14A-ACY1, EFCAB6, COL4A3, SH3BP2, GDNF, DNAJC4, CHD5, PADI2, PRR18, NPAS1, ASCC1, CXCL12, H2AC4, CHST13, CDH22, TMC5, IL10RA, B3GALNT1, LHX9, MSH4, LYRM1, ADAMTSL4, CH25H, PLIN5, CYP2R1, SCNN1A, ZBTB7C, TRIM7, NEIL1, ZMYND10, AMER2, SLC35D3, KCNN1, SMOC2, CYSTM1, KDR, GSN, PAPLN, CRTAC1, ERICH5, ADAM33, QNG1, WNT11, FBXL16, ZNF420, PTGFR, ZNF620, ADM2, SEMA4G, ZKSCAN7, RSPO2, AXIN2, ERBB4, SLC2A12, IQSEC1, PHF20, PTPRB, KCNQ4, TMEM62, RAB31, RFX6, KALRN, CFAP46, DAPK1, CTSF, ZFYVE28, CAND2, LGALS8, TRAF5, BRSK1, CHST5, CNRIP1, FXYD6-FXYD2, GPR150, ZEB2, CNTNAP2, CCNP, NIPSNAP3B, PLEC, NEK6, RAB37, DKK3, ZNF287, PAX1, B4GALNT2, TEKT3, MYL9, SYT2, CSPG5, TRPM2

Column: 13073_2018_545_MOESM2_ESM.xlsx-Pattern_Marker_Genes-Unnamed_7
Genes (328): OPCML, MAP3K12, CYREN, PIMREG, SLC9A2, NKX3-2, IQGAP2, SERPINB1, GOLGA2, FADS1, DCHS1, KNDC1, LRP2, STAT1, PLD1, ACBD7, SYT12, CTSC, THBS2, PDLIM2, COL8A1, NEK5, BNC2, FAM117B, ABL2, ESPN, CSAD, MAP9, NTN4, ZFP90, KLF5, CYTL1, NTNG2, PPARG, NREP, SYNE1, BCL2, GRIP1, FBN2, CHAT, HELT, ACHE, GPCPD1, CCDC62, LRRC32, PKIA, FGFR1, ARMH1, KIF5C, GAS7, ARHGAP22, BORCS5, ARPC4, PPFIA3, PLEKHG1, GRB10, SCN4B, KCNJ2, ICAM5, BCR, CHGA, SPTBN4, ELN, TAF5L, RHOU, HOXA5, ZNF580, HAS3, TBX4, CPEB1, HLA-C, EML6, PDIA3, MCL1, ACADL, MYOD1, CPXM1, NRXN1, HLA-B, KCNK3, ADAMTS2, SOCS2, B4GALNT1, NOMO2, UBTF, ART5, KCNB2, RELB, KLF2, RNLS, FRMD4B, ZEB2, SERHL2, MAFF, SLC38A3, PTGER4, VSTM1, DPP6, TNFAIP2, ZNF541, IL17RB, SLC2A1, TMEM130, HES5, TAGLN3, RAB3C, RAB37, NAV2, LRRC4B, CPNE4, TOX, PER3, GRIN2C, GDF15, CACNG1, FOXK2, RPS25, PTPN21, RNF144A, BDNF, IQSEC1, ZEB1, SLC2A13, TMEM45B, CALN1, IRF7, PRSS35, SCUBE1, PIK3R5, RNF32, POLE2, ODC1, PAQR8, LYN, CLIP4, PDCD4, CDHR3, RPS6KA2, RSAD1, NELL2, FAM120B, HEATR5A, CAD, WDR45B, CLVS1, BMP4, NEURL3, ATP2A1, PCDHB6, AGRN, RASSF5, HOXD13, TACR2, TEKT4, MSI2, HYPK, HECW1, HCK, ZNF780A, SOX15, IL12RB2, NOX5, HS6ST1, TRIM46, HCRTR2, FAM13C, GRIN2D, TCFL5, ID1, IQCJ-SCHIP1, PDLIM3, CD302, AGO1, STC2, FUOM, GMDS, TRAM1L1, ENO2, RFTN1, LMTK1, WBP2NL, TIMM50, RPF1, H3C8, RSPH4A, GDF6, LBX1, PFKP, CIT, NBPF3, B3GNT3, HP1BP3, KIFC3, AS3MT, PPP1R12B, CCDC127, HLA-A, NTSR2, LMO3, PEAK3, HIGD1A, PLPPR3, CHD8, NPY2R, CTSO, PSMB9, SLCO5A1, CIC, PLPP3, PSTPIP2, SLC38A7, CSPG4, CCNI2, TIMM10, CASP3, H4C8, PHF13, PRKG1, MOXD1, RPP25, PDE5A, ORAI3, SLC26A5, TLX2, FGF22, FAM20A, GRIN2A, EFNA1, SPSB4, MINAR1, SLC10A4, DNAJC10, COL11A2, LTBP4, TRAM1, LYPD6, H2AC1, CACNA1D, AIG1, SYT11, ZC3H12C, PPM1M, SFMBT2, CTSH, APLP1, RHBG, TDRD7, GMPR, ABCF2, KY, MANEA, CHST10, LEKR1, RNF220, KCNK10, GSDME, ERG, KCNA2, KHK, CPSF7, FN1, PYCARD, CCK, MAP3K8, MAPK10, MDK, DNAH7, TFDP1, THEM4, KIRREL3, DCTN2, NR4A1, SEMA3F, PKDREJ, ADD2, PSIP1, PTGES3, H2BC17, GRIA4, PTPRN, FSCN2, DHH, GPR139, ST8SIA5, RAD50, CRB1, GAPDHS, TMEM145, SLC16A10, TAL1, KIF17, GSTM1, GLP1R, GYG1, ITGA9, OLIG1, FAM47E, KDM5B, FZD8, SULF1, UAP1L1, CIMIP2C, PDGFRL, SLC29A2, PPP1R3E, ZC2HC1C, IGFBP3, LIFR, RNF225, INSM1, ACAP3, LTBP3, ABCG4, FADS6, GRM1, CXCL16, TNFAIP8, ATOH8, SH3GL2, SHC3, ARHGAP45, CCDC163, MAP3K14, ATP6V1H, CYBA, SCD, FAM222A, ANO2

Column: 13073_2018_545_MOESM2_ESM.xlsx-Correlation_analysis-Gene
Genes (104): SLC6A2, CASP3, MTTP, PRIMA1, TLL1, SOCS6, EVC2, GATM, ISLR2, VAMP5, KCNE3, LCORL, GRB10, KIFC3, HEYL, CIT, GAS7, COL2A1, NEUROG2, TTC21A, IQGAP2, ASRGL1, LTBP3, RIPK3, ZNF569, ICAM5, BACH1, FRYL, ECHDC2, LBX1, IL17RB, WBP2NL, COL8A1, KCNJ2, SYT5, SDCBP2, ODC1, IDUA, ELMOD3, GSTA4, RRAD, ZNF721, TMEM145, HS6ST1, CIMIP2C, EFCAB10, PYCARD, SPSB4, ZNF483, ZNF229, PPARG, THSD1, RDM1, LMX1B, SOX15, KCNJ5, FLT4, ALS2CL, GDF15, RAD50, FBXO15, PIGG, LRP10, MAEA, TOX, GNAL, DOCK10, FBN2, TSPAN10, HLA-DPB1, GAB1, BCR, ELOVL4, TIMM50, ENPEP, CNPY1, SLC2A10, SLC39A8, IGFBPL1, DIO3, TFAP2E, GAPDHS, RYR3, ITGA6, HOPX, WNT4, ZNF71, GALC, ZNF141, FGFR1, CFLAR, KLF3, CAD, PFKP, ETS2, COL24A1, TMEM45B, FOXK2, STC2, TCFL5, GNPDA2, ABCF2, SLC35D1, NPNT
